Paper: PMC7852202
Gene lists read by software from the paper's tables and supplementary files (Rummagene). Names were converted to human gene symbols, whatever the organism studied; row order is not kept.

Column: mmc1.docx-0-Unnamed_1
Caption: Supplementary material
Genes (99): FN1 SERPINA5 DCN COL15A1 LUM LAMC1 ANXA6 EMILIN1 COL6A2 COL12A1 ANXA5 AGRN FBLN5 SERPINC1 TINAGL1 FBN1 COL2A1 THBS1 ELN AMBP ITIH1 VCAN LMAN1 SERPINH1 S100A9 FREM2 EGFL7 LAMA5 COL4A1 ANXA3 BGN ANXA7 TGFBI MATN2 NPNT ANXA11 S100A16 A2M LAMA4 COL6A3 COL18A1 NID1 LAMB2 PRELP COL3A1 S100A8 POSTN AGT LAMB1 FBN3 COL6A1 TNC HRG VWF S100A7 LTBP4 SERPINA1 FBLN1 SERPINF1 OGN NID2 COL5A1 CTSZ PXDN COL14A1 ANXA4 ITIH2 CTSD THSD4 LGALS1 FGB COL1A1 F13A1 DPT TINAG IGFBP7 FBN2 GPC6 COLEC12 HRNR TIMP3 COL1A2 HSPG2 LAMA1 COL21A1 FGG FRAS1 VTN FGA ANXA1 MFAP2 SERPINA3 TGM2 EMILIN3 S100A11 COL4A2 MFAP5 CST3 PLXNB2

Column: mmc1.docx-1-Gene
Caption: Supplementary material
Genes (13): COL1A1 EMILIN3 FBN2 MMRN2 MMRN1 EMILIN2 FBN3 FBN1 MFAP2 EMILIN1 LAMA5 ELN COL4A1
